Paper: PMC11549853
Gene lists read by software from the paper's tables and supplementary files (Rummagene). Names were converted to human gene symbols, whatever the organism studied; row order is not kept.

Column: 12935_2024_3534_MOESM2_ESM.pdf-5-Unnamed_3
Genes (9): SDC4, COL1A2, CD44, COL4A1, COL6A2, COL6A1, COL4A2, ITGA2, ITGB1

Column: 12935_2024_3534_MOESM2_ESM.pdf-6-IGFBP5_INSIG1
Genes (54): ZFP36L1, FKBP5, CCND3, SERTAD4, SAT1, BAMBI, CD55, KLF6, PATJ, COMT, MRPL10, PLSCR1, APP, SOCS2, TFF1, GNPDA1, TRIB1, DUSP4, CLU, ORAI3, RBP1, SOCS3, MGP, S100A10, STC2, CITED2, SPP1, NDE1, MAP2K2, IMPA2, JUNB, PPDPF, CCN1, TNFSF10, MYC, ZFP36, KRT18, S100P, EFHD1, MT1X, TMEM109, TGIF1, ELF3, RTN4, LAP3, SLC25A37, EIF5A, SCD, TP53, CAPG, TSC22D1, FASN, EFNA1, CXADR

Column: 12935_2024_3534_MOESM2_ESM.pdf-6-1
Genes (21): PECAM1, NAMPT, LIFR, ESAM, ADGRE5, IL6, ITGB2, CRYGC, EGF, CHDH, MIF, VEGFA, RNASE2, CD46, MPZ, SELE, CDH1, THBS1, CALCR, CDH5, CD99
